Paper: PMC4113742
Source: Rummagene, which extracts columns of genes from supplementary tables. Genes are given as human symbols even where the study used another organism, and not in the table's order.

Column: toxins-06-02064.pdf-1-ID
Genes (11): SUPT20H, C12orf57, PLAC8, C4A, C5, C6, C2, BBS9, C7, C3, C9
